Gene lists read by software from the paper's tables and supplementary files (Rummagene). Names were converted to human gene symbols, whatever the organism studied; row order is not kept.

Genes (9): IL17A IL1B IL2 IL22 IL4 IL6 IL7 IL9 TSLP
Column: mmr-16-05-7175.nxml--Name
Caption: cytokines in the thymus and the biological activity of these cytokines is summarized in **Table I**  Biological activity of cytokines affects T cell-associated thymic functionIFN-γIL-1IL-2IL-4IL-6IL-7IL-9IL-12IL-17IL-21IL-22TGF-βTNF-αTSLP

Paper: PMC5865843
